Source: Rummagene, which extracts columns of genes from supplementary tables. Genes are given as human symbols even where the study used another organism, and not in the table's order.

Genes (8): IGF1, IGF1R, IGF2, IGF2R, IGFBP1, IGFBP2, IGFBP3, IGFBP6
Column: ec-02-172.nxml--Unnamed_0
Caption: In **Table 3**  Tumoral mRNA expression levels of different IGF-related genes in GEP NET tissue samples of patients with nonelevated and elevated sCgA levelsIGF1IGF1RIGF2IGF2RIR-AIR-BIGFBP1IGFBP2IGFBP3IGFBP6

Paper: PMC3847918
